Paper: PMC11005140
Gene lists read by software from the paper's tables and supplementary files (Rummagene). Names were converted to human gene symbols, whatever the organism studied; row order is not kept.

Column: 13058_2024_1817_MOESM1_ESM.docx-0-Unnamed_0
Genes (18): APLN, CASP1, CLIC2, EBF3, ETFA, MILR1, RBM43, RNF125, SAMD5, SCN1A, STRA6, TGM4, THBS4, TINAG, U2AF2, ZNF541, ZNF711, ZNF736
